Source: Rummagene, which extracts columns of genes from supplementary tables. Genes are given as human symbols even where the study used another organism, and not in the table's order.

Genes (20): AICDA, BAX, BCL10, BCL2, BCL2A1, BCL2L1, BCL2L10, BCL2L11, BCL2L2, BCL6, BCL7A, BCL7C, CCND1, LMO2, MYC, PIM1, RIPK1, RIPK2, TP53, TP53I3
Column: v1.xml-Table_1-Candidate_gene; v1.xml-Table_3-Candidate_gene

Genes (7): BCL2, BCL2L11, BCL6, BCL7A, CCND1, LMO2, MYC
Column: v1.xml-Table_4-Unnamed_0

Paper: PMC2716008
